Gene lists read by software from the paper's tables and supplementary files (Rummagene). Names were converted to human gene symbols, whatever the organism studied; row order is not kept.

Genes (310): ABHD10, ACAA2, ACAD9, ACADM, ACADS, ACADSB, ACADVL, ACAT1, ACO2, ACOT13, ACOT2, ACSF2, ACTA2, AFG3L2, AIFM1, AK2, AK3, ALDH1B1, ALDH5A1, ALDH6A1, APOOL, ARL6IP1, ASAH1, ATAD3A, ATP1B3, ATP5F1A, ATP5F1B, ATP5F1C, ATP5F1D, ATP5MJ, ATP5PB, ATP5PD, ATP5PO, ATP6V1D, ATPAF2, AUH, BCKDHA, BCKDHB, BCL2L13, BCS1L, BDH1, BPHL, BSG, C1QBP, CALD1, CBR4, CD151, CD59, CD9, CDH5, CES2, CHCHD3, CISD1, CISD2, CKMT2, CLYBL, COA3, COMT, COQ6, COQ7, COQ8A, COQ9, COX4I1, COX5A, COX5B, COX6A1, COX6B1, COX6C, COX7A1, COXFA4, CPT1B, CPT2, CRAT, CS, CSRP1, CTSD, CYC1, CYCS, DBT, DCXR, DDT, DECR1, DHODH, DLAT, DLD, DLST, DNM1L, DSTN, ECH1, ECHDC2, ECHDC3, ECHS1, ECI1, ECI2, EHHADH, ENAH, ETFA, ETFB, ETFDH, FAHD1, FAHD2A, FAM162A, FASN, FBN1, FECH, FH, FHL1, FIS1, GCDH, GCSH, GFM1, GHITM, GK, GLUD1, GPD2, GPX1, GRPEL1, GSTK1, H1-4, HADH, HADHA, HADHB, HDDC2, HDGFL3, HDHD3, HIBADH, HIBCH, HINT2, HK2, HLA-B, HLA-DRB5, HMGCL, HSD17B10, HSDL2, HSPA9, HSPD1, HSPE1, IARS2, IDE, IDH3A, IDH3B, IDH3G, IMMT, ISOC2, IVD, KGD4, KTN1, L2HGDH, LANCL1, LDHD, LEMD2, LETM1, LIMS1, LIMS2, LONP1, LRPPRC, MACROD1, MCCC2, MDH2, MGST3, MIA3, MICOS13, MLYCD, MMAA, MMAB, MMUT, MOCS1, MPC2, MRPL12, MRPL46, MRPL50, MRPS22, MRPS27, MRPS7, MT-ATP6, MT-CO2, MT1G, MTIF2, MTX2, MYH11, MYL9, MYLK, NDRG2, NDUFA10, NDUFA11, NDUFA13, NDUFA2, NDUFA3, NDUFA5, NDUFA6, NDUFA7, NDUFA8, NDUFA9, NDUFAF2, NDUFAF4, NDUFB1, NDUFB10, NDUFB11, NDUFB4, NDUFB5, NDUFB6, NDUFB7, NDUFB8, NDUFB9, NDUFC2, NDUFS1, NDUFS2, NDUFS3, NDUFS4, NDUFS5, NDUFS6, NDUFS7, NDUFS8, NDUFV1, NFS1, NFU1, NIPSNAP2, NIPSNAP3A, NNT, NUBPL, NUCB1, OGDH, OXCT1, OXSM, PCBD1, PCCA, PCCB, PCK2, PDHA1, PDHB, PDHX, PDK1, PDK2, PDLIM7, PECR, PHB1, PHB2, PITPNA, PLEKHO2, PLXDC2, PMPCA, PMPCB, PNPT1, PODXL, PPIF, PRDX3, PRDX5, PSAP, PTCD3, PTGES2, PTMS, PXN, QDPR, RAB13, RAB21, RAC1, SAMM50, SARS2, SCO1, SDHA, SDHB, SDHC, SIRT3, SLC16A7, SLC25A10, SLC25A11, SLC25A20, SLC25A22, SLC25A3, SLC25A4, SLC25A5, SLC25A6, SLMAP, SOD2, STOML2, SUCLA2, SUCLG1, SUCLG2, TFRC, TGM2, TIMM13, TIMM21, TIMM44, TIMM50, TIMMDC1, TMEM120A, TMT1A, TOMM22, TOMM70, TPPP3, TRAP1, TSFM, TSPO, TUFM, TXN2, TXNRD2, UCP1, UQCR10, UQCRB, UQCRC1, UQCRC2, UQCRFS1, UQCRH, UQCRQ, VDAC1, VDAC2, VDAC3, VKORC1L1, WARS1, YARS2
Column: srep30030-s2.xls-Human_BAT_enriched_cluster-Unnamed_17
Caption: Supplementary Table S2

Paper: PMC4945940 (part 3 of 3)
